Gene lists read by software from the paper's tables and supplementary files (Rummagene). Names were converted to human gene symbols, whatever the organism studied; row order is not kept.

Genes (1012): RNMT, STXBP2, CFAP161, PROS1, KHDRBS1, INF2, PNN, RPS28, RPL37, HPSE, CTTN, LYRM1, CAND1, VIM, PPP4R3A, TXNL4B, GPX4, MTRF1L, PARK7, APRT, YLPM1, SH3BGRL, PKIG, ABHD4, DAP, CEP85L, G3BP2, SRGN, ICAM2, GOLGA4, MEA1, EFHC2, ILF3, AKIP1, RPS12, IFRD1, CD48, TUBB1, SQSTM1, RPS19, MTMR2, PAIP2, RPS5, TXK, CD74, MITF, PBXIP1, LGMN, ACTB, MTHFD2L, AMFR, YWHAQ, NAPA, ANK1, NOL8, ZNF346, TBC1D13, STAT3, MAGED2, ACTG1, FABP4, CD53, MFSD1, HLA-DRA, KLF6, PRMT2, NDUFB2, NQO2, LRP10, CAV2, SYTL4, SVIP, METTL22, NKG7, CD36, WASF1, BIN1, CCDC12, CENPT, CD79B, CALM3, SH3BGRL3, NUCB1, KATNB1, DHX29, FUNDC2, PYHIN1, CUX1, GABARAPL2, GFM1, USP16, NFE2, RPL24, CTNNA1, FHL1, DYNC1H1, PDLIM5, BEX3, LYPLA1, HNRNPDL, RPS20, APP, ATP5MK, CEP20, SRPK2, ATP6V1E1, TCEAL9, GDE1, TSPAN13, OAZ1, SELP, FTL, NUDT21, CLK1, RAB11A, NUTF2, DRC8, RIT1, SSR2, CETP, PYGB, TIA1, CD2, SERINC3, NTAN1, SKAP1, ARL2, MTFR1L, GET3, STX7, SLC35D2, GP6, LSMEM1, ZRANB2, TMEM167A, TTN, CCNG1, MTURN, CORO1C, PRKDC, STARD3NL, TALDO1, PRKCB, NIPBL, BLOC1S6, FLNA, TTLL7, HBQ1, NDUFA6, ANXA7, RPL7A, C12orf76, GP9, SEPTIN7, RPL35, AP1S2, UBE2C, RPS4X, TRAPPC9, ACER2, NAE1, AP1M2, ECE1, CALCOCO1, MMRN1, AOPEP, RPL13, ITM2B, ATF4, ACYP2, PTP4A2, RPS11, ANKRD17, UBE2J1, LGALS3BP, BSDC1, RPL19, MYL6, F2R, TNFSF13B, ARPC1B, CDK5RAP3, GNAS, NAPG, RPS9, RSL1D1, STIM1, ABTB1, ANO2, FERMT3, SYNCRIP, TRIM13, NT5C3A, CHD6, RPL21, CPED1, NGDN, CCNL2, TSC22D3, CHD1L, SLC44A2, NOSIP, CRBN, PGD, RPL13A, PFKM, OTUD5, RPLP1, PRDX6, CWF19L2, RPS13, MAP4K2, RBM25, ASH1L, OCIAD2, CERS2, BEND2, ADIPOR1, CENPU, VDAC3, MARCHF2, KCNMB1, TNPO1, BRIX1, WDR26, PHKB, RPS27A, LYPLAL1, ANKRD44, PLXDC2, NUSAP1, PKM, SECISBP2, TAGAP, RPS25, PIM2, VPS28, HDGF, ELOVL7, ECM1, NME4, HSPB1, HNRNPA1, NDUFS4, DHX36, PRPF38B, HTATIP2, ANO6, SLA2, DUSP3, YWHAE, DDX17, ANKRD36C, HVCN1, VCL, TENT5C, GLA, HSP90B1, SH3BGRL2, PTGS1, DGKA, CASP4, KLRF1, SPARC, UXS1, ATOX1, MS4A1, SUMO3, EEF1B2, RIOK3, THBS1, RPL7, ATP6AP1, TRAF3IP3, CMPK1, MFSD2B, ATP5MC2, CGGBP1, PCYT1B, HIGD1A, SNCA, C1orf198, RHOC, IL32, NDRG3, AP2B1, FXYD5, YTHDC1, BST2, AQP10, NNT, RPS2, ESAM, GPR137, SIRT2, HPS1, PSTPIP1, TCERG1, VAMP4, PRUNE1, EIF3K, BCAP31, GSTO1, MYL12A, HBD, CELF2, RPS26, FCER1G, ADAM9, AGO2, EIF3G, PRKD2, ITGB1, PARD3, ATR, ZNF438, PPBP, H2BC11, PDLIM1, DNAJB6, FHL2, NCOR1, CD226, SSB, CARD16, TMSB15A, XPNPEP1, UBE2D3, MPHOSPH8, NPEPPS, NRBP1, DMTN, MSRB3, TXNL1, TPM3, ALDOA, RPS15, ACAP1, MFAP3L, DDX18, BRCC3, EPC1, ITGA2B, HACD4, ACRBP, LOXL3, TPP1, RNASET2, LDLRAP1, OSTC, WIPI1, TMCO1, LAPTM4A, ITFG1, SNRPF, TFPI, TGOLN2, CDK5RAP2, LSM1, SCN1B, RPL14, VPS39, GNB5, SRP14, F13A1, HLA-DMA, SYNE2, BIN2, SEPTIN2, GNLY, ATP6AP2, LUC7L3, TUBA1B, TUBA4A, CDS2, FLII, ZCCHC17, FNBP1, TMEM50A, MSN, POLR2E, PTPN18, LAPTM4B, RPS29, RPL22, NDUFAF3, FSTL1, MAP1LC3B, GPSM3, RFC1, UFD1, RPS18, HIPK2, PCSK6, MDM4, TEX9, RNF6, RTN3, DSTN, MICU1, CCNL1, EPS15L1, FRMD3, VPS8, KIFAP3, TMEM230, RNH1, MCUB, HLA-DMB, CHD8, ARHGDIB, UBL4A, ACIN1, MKRN1, CALU, OGT, ACOT7, MGLL, CAPZA2, NAA38, ATM, PIBF1, ATP2B1, SYNJ2, GIMAP7, PCTP, TOLLIP, CAPN11, CSDE1, AGPAT1, PKHD1L1, RPL5, MPP1, ATP6V0E1, TMBIM6, MAPK1IP1L, PRDX5, BNIP3L, SNAP23, SRPRA, GDI1, PLA2G12A, CMC2, DEFA3, MOB2, DERA, DEDD, ADD3, ABCC3, TTC7B, TUBB4B, DDX46, STON2, SRRM2, CYB5R1, IPO11, ZYX, SH3TC2, GZMA, PYGL, COX6B1, NDUFS5, VIL1, HINT1, MEIS1, PGRMC1, ZDHHC4, CAMTA1, RPS16, CALM2, NCKIPSD, NDUFAB1, ARHGEF1, SMS, EIF3L, ATP2C1, CD3E, ABLIM3, TPM1, SGMS1, VAPA, RBM5, TSPAN2, BSG, XK, PLEKHB2, VAPB, RPS27, CEP44, CMTM5, NLRP1, ARMC8, SPDYC, SIAE, STX8, RNPC3, MFNG, LIMS1, GSTM3, RPS14, RPL23A, CAPZB, TIMP1, RPL18A, RPL36, BBOF1, NPL, CSRP1, ABCC4, AP1B1, FKBP1A, DAP3, CAVIN2, MCEMP1, SELENOT, JMJD1C, RNF213, SKP1, HMGB1, RAB37, TADA3, C12orf75, RPL11, MPIG6B, CYTH1, KLRB1, DNAJC19, COPA, WDR1, RAB8A, RPL28, EIF5, NID1, H3-3A, GPI, CD82, DENND2D, EIF4G3, ATP6V1A, DYNLRB1, MYH9, TMEM219, RABEP1, NDUFA1, CLEC1B, MBOAT2, HNRNPM, RHOBTB3, RPL27A, CTNS, NOP53, MAP3K8, TOMM20, SRSF7, H2AC6, MMP1, VPS13C, TMBIM1, UBC, ISCA1, RPL34, STMP1, PCNP, CDKL1, RPL31, SKAP2, SELENOW, TPST2, LRP12, CARD19, SRSF2, TBCA, H2BC12, POLR2G, IFITM3, EIF1, SEC14L1, L3MBTL1, HYAL3, PGK1, RBM6, ARAP2, SSBP1, HNRNPA3, TRIM28, ATP6V0A1, VEPH1, RAC1, IL7R, TMA7B, LEF1, RPS8, PARVB, TSPAN9, STAU2, STX4, PNISR, STOM, BECN1, EMG1, MTPN, RPL9, RACK1, EGF, DCTN2, GAPDH, SHOC2, RPL3, MCUR1, MAN2A2, RPL8, YIF1B, RASA3, SEPTIN6, OXNAD1, NRDC, ATP6V1G1, PPIB, SCP2, SPINT2, LGALS8, ALOX12, ANKRD36B, IL10RA, JAM3, RAB5B, FCGR2A, SLC38A12, RPS15A, ZNF778, RPL6, TUBB, RNF24, PCMT1, NPM1, HLA-E, GNG11, MRPS5, WIPF1, PLCB2, PTPN12, CYB5D2, PSTPIP2, PPP1R18, CLIC1, ARID4B, UBXN1, UBL5, ANKRD36, ITGA4, ARRB1, SEC23A, ARPC5, GRAP2, EHD3, SYNE1, ARF1, LGALSL, CTSA, BDP1, RTN2, CREG1, SRSF6, PLIN3, RAB11B, SRRM1, REXO2, RAB10, FAM32A, PDLIM7, RPL4, TXN, C6orf62, LCN2, LTBP1, TPI1, KLHDC8B, DAB2, UIMC1, ARMCX3, AP2S1, SMAD2, CCNDBP1, RPL18, TLN1, CD63, LXN, TNRC6B, U2SURP, ARPC2, ASAH1, ATG16L2, YWHAH, TPM4, ATP5MJ, SLC10A3, PA2G4, DOK2, AMN1, FAH, CTSW, PFN1, H2BC4, RPS3A, HSP90AB1, CRYM, FTH1, ARL15, GCC2, KMT2A, SH3GLB1, ENO1, ITM2A, CD3G, PRKAR1B, RPL12, YPEL5, UNC45A, NUCLEOLIN, TBXAS1, CLIC4, CD3D, ORAI2, TTC3, PTTG1IP, STK40, RGS10, EIF4G2, PCSK7, GMPR, CD59, DBNL, SON, SRSF5, RPL32, FNBP4, NDUFA5, IFITM2, USP39, UQCRH, SDCBP, SEPTIN4, MAP1A, CALM1, MBNL1, SPOCD1, RPL10, SZRD1, TPT1, ZNF367, DNAJC10, MKNK1, EIF2AK1, PCGF5, MEPCE, COMMD6, EEF1A1, PDCD10, RAB6B, VPS13B, IL2RG, MRPL37, UBE2B, SDHA, SAT1, ARF4, MFN2, HNRNPU, EML4, BCL2L1, RBL2, MADD, SNRPD2, RAP1B, G6PD, PTPRA, UBB, CPQ, RSRP1, SEPTIN11, ZFAND6, OSTF1, UBAC2, NAP1L1, LIPA, BOD1L1, ARB2A, PHTF2, SP110, MOB1A, GPX1, GATA1, DNAJC13, ISCU, CORO1A, HCFC1R1, SMARCAD1, PSAP, RABGAP1L, LGALS12, GSTM4, PRPF40A, ST6GAL1, R3HDM4, HBE1, BBLN, MAOB, UBAP1, EEF1D, EGFL7, IFI27, CCDC186, EIF5B, HLA-DRB5, MIA3, CDC42BPA, CENPC, STRAP, ARHGAP18, PTPRC, CAPN1, HSD17B12, RPS21, ELK3, CD151, PALS2, SMOX, DCAKD, FYB1, FBL, PTPA, ASB8, RNF11, ATP11A, RHAG, PFDN5, CDKN1A, HK1, TREML1, ARID3B, SPX, RAB32, P2RX1, GK, GSN, MYL9, PTCRA, OST4, TRIM58, MYL12B, CAP1, SP140, RRAS, CFL1, TCTA, FBXO7, SLC50A1, WBP2, TANGO2, CD84, MAST4, ITSN2, RPL38, GTF2A2, SNX3, MORF4L1, M1AP, ABHD5, DAZAP2, TMEM258, AIG1, LUC7L2, UBE3B, NT5M, ARG2, UBA7, HMOX2, RPS24, PRKACB, SLC40A1, CRYL1, TBPL1, KIAA0513, TMEM140, YIPF3, TM4SF1, SELENOH, ZNF185, KCTD20, RPSA, ATP5F1E, RPL10A, CAPZA1, PF4, PHF3, SFXN3, TPM2, BRD7, AP2M1, MICAL1, BRK1, CGRRF1, TMEM164, GTF3C6, RHOA, RPL23, EIF3H, DHCR7, ZER1, NBDY, VAMP3, CLU, MAPRE1, LAMTOR1, TRAT1, RPS7, ARHGAP15, NACA, FAXDC2, LY6G6F, SLC6A6, CPNE5, CETN2, CDC42SE2, PNKD, MAPRE2, FMO5, RAB4A, CHD1, LEPROTL1, DYNLT3, UGP2, TSC22D1, PRKAR1A, HIBCH, PRTFDC1, RUFY1, GFI1B, CYB5R3, RPS3, PRKAR2B, COX7C, EIF3A, MYLK, NOP58, CFLAR, SERF2, CD99, CD79A, IDS, LCK, OSBP2, EIF1B, SLC38A1, ETFA, SCOC, ARF5, RPLP0, VPS26C, HLA-DRB1, MAN1A2, BIRC3, CAPN2, RPS6, PEAR1, FAU, SCAPER, MOB1B, TOMM7, IFI27L2, COPS3, MINDY1, TMEM40, SERPINB1, ACTN1, TRAM1, NDUFB4, TPR, CASP8AP2, ENTPD5, SRSF11, RHEB, TRAPPC1, COTL1, PPM1A, RPL37A, ACP1, RPLP2, DYNLL1, SSR4, UQCRB, CALD1, APBB1IP, YWHAZ, COXFA4, UBE2L3, AKIRIN2, TAGLN2, SLC37A1, GPR108, VAMP7, SWI5, RDH11, NDUFA12, RAB31, TGFB1I1, RPL27, CLEC2D, SIPA1, EIF3F, GLUL, MPL
Column: mmc5.xlsx-Table_S4-Unnamed_1
Caption: ANOVA testing for differences (as implemented in the R-package edgeR), yielding classifier-specific gene lists (**Table S4**)  Table S4. SVM Classifier-Specific Gene Lists, Related to Figure 1

Genes (1014): FAU, LGMN, RPL18, DMTN, UBE3B, LCN2, ZYX, SNRPD2, SPX, WASF1, IFRD1, VIM, LEF1, SEC23A, RAB10, MORF4L1, HIBCH, ACOT7, MAGED2, EPS15L1, MFSD1, GPX4, NFE2, PRDX6, COXFA4, VAPA, EIF4G3, PPBP, RPL37, RPS15A, FAXDC2, SRSF2, TMEM50A, ARID3B, TM4SF1, RDH11, SKP1, DBNL, AGPAT1, RPS4X, ATP5MJ, SRSF6, HINT1, ISCU, SRSF7, BSG, DHX29, PRKCB, MCUB, HSP90AB1, RPS7, RAB32, LIPA, SCOC, ITGB1, PKHD1L1, BIRC3, MS4A1, KATNB1, ABTB1, ANO2, NDUFA5, CPNE5, ARG2, DCTN2, CHD8, CMPK1, DYNLL1, CALM2, STX7, OCIAD2, UQCRH, RPL28, STK40, STXBP2, RNF6, ATP5F1E, NRBP1, TBCA, NUCB1, ATP5MC2, RPL7A, TNPO1, CTSW, FXYD5, CGGBP1, UBE2D3, MSN, RTN2, RPL9, BIN2, LYRM1, USP39, PPIB, NT5M, DNAJC13, SSBP1, UBE2C, LYPLA1, ARHGAP15, LXN, SRSF11, BBLN, SKAP1, HLA-DRB5, TUBB4B, ATP6V0E1, MAST4, ARID4B, CD48, NOSIP, HIPK2, DDX46, FTH1, LAMTOR1, SGMS1, SRPK2, CFL1, PPP4R3A, CHD1L, UGP2, MKNK1, CERS2, TCEAL9, VPS28, CELF2, ATP6V1E1, DCAKD, CD36, ARPC5, CREG1, NKG7, ZNF346, DYNLT3, CD79A, CMTM5, ATG16L2, WDR26, CD53, ANXA7, CCNG1, NID1, MOB1A, SLC10A3, RAB11B, CLEC1B, STOM, RPL14, ATM, GNLY, PDLIM5, UBE2L3, ENO1, NUDT21, RPL3, RPS29, CALM1, AKIRIN2, STRAP, RPL21, YWHAE, TFPI, TPST2, SMARCAD1, EIF1B, SRSF5, PRUNE1, UBE2B, LOXL3, CCDC186, OSTF1, RBM5, PBXIP1, CTNS, SYNE2, SPINT2, MFNG, PNKD, CPED1, PFDN5, WDR1, RPS15, RPL23A, RPS18, C12orf75, YIPF3, TOLLIP, RPS5, PCTP, SDHA, PSAP, APBB1IP, MEPCE, PTPN18, FNBP4, CYB5D2, DGKA, KLRF1, DNAJC19, SYNCRIP, ATP6AP2, RTN3, PHTF2, PARVB, SP140, RACK1, TNFSF13B, DYNLRB1, PIBF1, BEND2, SECISBP2, PNISR, TXK, NPL, RPS20, NOL8, ICAM2, TBPL1, HNRNPA3, CDS2, ESAM, TOMM20, NDUFAB1, VPS39, BRD7, SMOX, PCSK7, TMSB15A, FCGR2A, DHX36, CARD16, RPL36, ARF4, SHOC2, HDGF, ACIN1, RPL24, EIF4G2, SIRT2, CHD6, CD3G, AP1B1, CAPZB, BRCC3, CAND1, MCEMP1, ZFAND6, NCKIPSD, FRMD3, JMJD1C, UBA7, BCAP31, CD84, RNASET2, CAPN11, MICAL1, TCERG1, TIMP1, HIGD1A, ECE1, VCL, PLCB2, AMN1, RAB37, CALCOCO1, PAIP2, HLA-DRA, RPS25, IKBKG, TUBA4A, UIMC1, ANKRD36C, AP2S1, AP2M1, GRAP2, SQSTM1, NRDC, RPS27A, RBM25, FKBP1A, TRIM28, IL10RA, ELOVL7, GP9, PTPA, RBM6, CETP, CLEC2D, HACD4, ABLIM3, RHOA, ACP1, NDUFAF3, CAVIN2, INF2, CAPN2, ZCCHC17, CD99, PSTPIP2, C12orf76, PIM2, FHL1, GMPR, DAZAP2, FTL, FMO5, MTPN, UNC45A, TXNIP, GAPDH, MYL6, ZDHHC4, WIPI1, NOP53, SLC38A12, SRGN, BRK1, TSC22D3, ZNF438, BCL2L1, RIOK3, MKRN1, CMC2, BDP1, P2RX1, ZNF185, IFI27L2, RPL4, PYGL, CD63, PYGB, ATP5MK, PTPN12, TPI1, UQCRB, ITSN2, TPM2, PHF3, ARMCX3, CAMTA1, STX4, RPL27, OGT, TCTA, CAV2, EIF3A, CLIC1, RPL22, GLUL, GFM1, TMBIM1, LRP12, ZNF778, MINDY1, UBL4A, NAA38, GLA, ATP11A, MOB1B, GSTM4, IL2RG, TAGLN2, CLK1, ACYP2, ANKRD44, OXNAD1, TUBA1B, VPS26C, ATR, TRIM13, DUSP3, RPS3A, RRAS, MYL9, EIF3K, HPSE, RAC1, CWF19L2, AP2B1, IL7R, TMEM185A, PRPF38B, EGFL7, STON2, LGALS8, LEPROTL1, LAPTM4B, FERMT3, HMOX2, SNAP23, H3-3A, ACTB, SYTL4, CFLAR, SLC35D2, DEDD, GPSM3, RSRP1, OTUD5, NOP58, NDUFA6, RPS16, EFHC2, RPS11, BRIX1, MFSD2B, DERA, THBS1, HMGB1, HYAL3, UBL5, CD226, ABCC3, BIN1, RPSA, RPL7, SH3BGRL3, XK, EIF3F, UFD1, WBP2, FYB1, RPL23, LSMEM1, HLA-DMB, SLC44A2, RNF24, RABEP1, HPS1, TNRC6B, G3BP2, HNRNPA1, ANO6, TRAPPC9, MBOAT2, PGK1, RPL13, PTPRA, PRKDC, PFKM, ILF3, RPS2, SMAD2, TTC3, PLA2G12A, MAP1A, CAPZA1, VIL1, RAB31, HLA-DRB1, PPP1R18, RAB4A, FUNDC2, LYPLAL1, ASH1L, FLII, AQP10, TPT1, SP110, CAP1, ARHGAP18, LTBP1, SPDYC, TRAM1, ITGA4, TUBB, PCMT1, VPS13B, RPL31, NDUFA12, CAPN1, SEC14L1, RUFY1, MAN2A2, ATP6V1A, PRMT2, KIAA0513, ARF1, NDRG3, ABHD5, ACAP1, GZMA, TXNL4B, PRKD2, GFI1B, BSDC1, SYNJ2, CDK5RAP2, CFAP161, RAB8A, CSDE1, NDUFA1, AMFR, JAM3, CYB5R1, RABGAP1L, VAMP7, L3MBTL1, LY6G6F, SERINC3, SELENOH, VAMP3, ATF4, ACTN1, SVIP, AKIP1, RPL35, TADA3, ASB8, R3HDM4, CALU, CSRP1, ZRANB2, ATP6AP1, NME4, NPM1, DAB2, KCNMB1, WIPF1, ATP6V1G1, ATP6V0A1, TALDO1, BEX3, MICU1, TMEM167A, LAPTM4A, USP16, LGALSL, SLC6A6, PF4, RAB5B, TEX9, GPR108, CRYM, CHD1, IL32, ARHGDIB, MGLL, ATOX1, EPC1, EHD3, RNMT, RGS10, HNRNPM, ANKRD36B, VPS13C, MYL12A, CCNL2, ZER1, ELK3, CYB5R3, BLOC1S6, CD2, UBC, SSR4, SAT1, TPR, CCDC12, AGO2, NAPG, GIMAP7, MIA3, ECM1, PHKB, EIF5B, CEP85L, ADD3, SRRM2, ETFA, SON, GCC2, AP1S2, CDK5RAP3, PRTFDC1, MTHFD2L, CDC42BPA, CENPU, NUSAP1, PGD, DHCR7, PFN1, EIF3G, SSR2, CORO1C, DAP, TMEM40, RPL34, DRC8, RPS6, MEA1, DNAJC10, HNRNPU, GGNBP2, RPS9, HSD17B12, CTTN, MYLK, PTPRC, MFAP3L, MMP1, YPEL5, GK, TBC1D13, KLRB1, LUC7L3, RPS14, SYNE1, RPS26, NDUFB2, ANK1, MAPRE1, RNF115, TTLL7, RNF11, SRPRA, GPI, CD59, CCL5, HNRNPDL, ATP2C1, CENPT, SNRPF, STAT3, DYNC1H1, RPS24, METTL22, TMEM219, IFITM3, TMBIM6, TENT5C, NACA, SMS, H2BC11, PKM, C1orf198, GTF2A2, HLA-DMA, KLF6, SELP, PRPF40A, CDC42SE2, SH3TC2, MTURN, TMEM230, RPL10A, ANKRD36, RPS12, ITFG1, MAPRE2, EGF, TREML1, MEIS1, ARHGEF1, OSBP2, GTF3C6, LGALS12, YWHAZ, RPL38, MRPS21, RSL1D1, ARMC8, SLC37A1, SCP2, HTATIP2, HBE1, RPL32, DDX18, MITF, SLC50A1, FHL2, CEP44, ACER2, SPARC, G6PD, RPLP1, PROS1, DDX17, TTN, ST6GAL1, TRIM58, FAH, RPLP2, CDKL1, CTSA, MOB2, RPS3, HLA-E, UBB, RFC1, NT5C3A, EIF2AK1, CASP4, CCNDBP1, DOK2, EIF1, RPL19, MAPK1IP1L, FBXO7, PRKAR2B, EIF3L, ASAH1, SERPINB1, CASP8AP2, FABP4, EIF5, YWHAH, PLEKHB2, VAPB, RPL18A, SPOCD1, PNN, REXO2, DEFA3, ARL2, UXS1, OST4, MDM4, EML4, RPS28, CPQ, H2BC12, ALOX12, RIT1, RHOC, NCOR1, FAM32A, APP, PLIN3, TANGO2, UBAC2, TMCO1, CARD19, COPA, MPHOSPH8, FBL, MFN2, CORO1A, TBXAS1, SH3GLB1, OSTC, UBAP1, GP6, M1AP, STMP1, CD3E, SERF2, SOD2, NAPA, PCGF5, TMEM258, SELENOW, MRPS5, SSB, HBQ1, TPM3, GET3, MBNL1, CUX1, PRSS50, LRP10, NDUFB4, COMMD6, COX6B1, HSPB1, RPS21, PDCD10, PPM1A, CD74, PDLIM1, AP1M2, NGDN, EEF1A1, ORAI2, SIPA1, RPS19, TOMM7, RBL2, GSTM3, TUBB1, RHAG, RAP1B, FNBP1, SFXN3, CLU, UBE2J1, DNAJB6, COTL1, RAB6B, ENTPD5, PRKAR1A, EMG1, TSPAN9, MAOB, GNG11, RPS27, ITGA2B, SKAP2, NCOA4, MTMR2, RHEB, CALM3, ITM2B, EEF1D, RPLP0, MRPL37, NAP1L1, CTNNA1, EEF1B2, SRRM1, RAB11A, IDS, CALD1, ATP2B1, TPM1, GDE1, YLPM1, NNT, SDCBP, MYH9, RPL10, LCK, H2AC6, NLRP1, TMEM140, CD82, MSRB3, HK1, CD151, TSPAN13, ADIPOR1, XPNPEP1, PGRMC1, ARPC1B, NDUFS4, CAPZA2, VPS8, CEP20, SWI5, GNAS, POLR2G, U2SURP, GABARAPL2, C6orf62, VAMP4, ARB2A, SLA2, ARAP2, DSTN, CGRRF1, RPL11, NCOR2, NTAN1, ABCC4, ANKRD17, ITM2A, SNCA, APRT, BECN1, ISCA1, CD3D, TXNL1, NAE1, KCTD20, STX8, GSTO1, PRKACB, GSN, PYHIN1, KMT2A, GPX1, TGOLN2, CLIC4, FSTL1, CD79B, ARRB1, PCNP, TLN1, NPEPPS, FLNA, ABHD4, ALDOA, EIF3H, TIA1, RASA3, HBD, TRAPPC1, MTFR1L, TPM4, STARD3NL, NQO2, IFI27, TMEM164, CYTH1, GOLGA4, SNX3, RPL8, SRP14, TRAF3IP3, KHDRBS1, RNPC3, TPP1, RPS13, PRKAR1B, SH3BGRL, MARCHF2, SIAE, LGALS3BP, ACTG1, LDLRAP1, BBOF1, MAP3K8, F2R, MMRN1, NIPBL, MPP1, MAP4K2, YTHDC1, GDI1, CENPC, LIMS1, MPL, NUCLEOLIN, CETN2, IPO11, KLHDC8B, SLC40A1, UBXN1, MAP1LC3B, OAZ1, TGFB1I1, DENND2D, ARL15, RPL6, CRYL1, DAP3, TSPAN2, MADD, ARF5, MYL12B, NDUFS5, MPIG6B, RNF213, STIM1, ZNF367, ACRBP, PSTPIP1, KIFAP3, SUMO3, IFITM2, HVCN1, RPL5, PLXDC2, NUTF2, TSC22D1, GATA1, TRAT1, ADAM9, TTC7B, PTP4A2, YIF1B, CRBN, SZRD1, YWHAQ, PCYT1B, RPL37A, RHOBTB3, PRDX5, PKIG, SCN1B, MAN1A2, ARPC2, COX7C, COPS3, NBPF10, LSM1, PARD3, BST2, MTRF1L, TAGAP, STAU2, POLR2E, PTTG1IP, PTGS1, PDLIM7, SCAPER, GPR137, PARK7, AIG1, RNH1, PTCRA, PCSK6, CDKN1A, HSP90B1, RPL27A, BOD1L1, VDAC3, VEPH1, TXN, CCNL1, AOPEP, SH3BGRL2, PA2G4, RPS8, F13A1, SLC38A1, HCFC1R1, PEAR1, FMC1-LUC7L2, MCUR1, RPL12, RPL13A, FCER1G, BNIP3L, GNB5
Column: mmc5.xlsx-Table_S4-Unnamed_2
Caption: ANOVA testing for differences (as implemented in the R-package edgeR), yielding classifier-specific gene lists (**Table S4**)  Table S4. SVM Classifier-Specific Gene Lists, Related to Figure 1

Genes (344): FYB1, LYZ, MFF, RPL35, TUFM, ELOVL7, DAPP1, GP9, MEPCE, TPM3, YWHAE, GRB14, OST4, TRAM1, NPTN, LMLN, ICAM3, OAZ1, NDUFB2, RPL18, MFSD1, ATP5ME, GADD45A, AIF1, PGRMC1, ALDOA, RPS18, CD84, EAPP, NDUFS7, CST7, HNRNPDL, ENKUR, GUCY1A1, SSH2, CNN2, LAMTOR4, TMSB10, POC1B, TFPI, RHOA, CMTM6, PILRA, RPS28, RILPL1, H2BC12, ALOX5AP, GRAP2, RAB6A, CALM3, MRPL13, MOB1A, LY96, SH3BGRL2, COMMD7, SPX, GLIPR1, FUNDC2, RPL31, RPS13, RPS24, ZNF438, RPS14, MS4A6A, RPL24, GLIPR2, NAMPT, PKM, LY86, CLEC12A, TYROBP, IFI27L2, THBS1, PTPRA, RPL23A, LILRB2, BARD1, COMT, VMP1, PSME2, RPL27A, TPP1, RPL37A, H3-3A, SCLT1, S100A12, ELOC, SELL, SSR4, TMEM106C, RPL29, PLBD1, VIM, RESF1, ATP5MC2, ATOX1, CFAP161, LTBP1, UBB, GTF2H5, MBNL3, SNRPD2, UBL5, ITGB1, ARL6IP5, MTPN, S100A4, COX7B, HSPB1, SPARC, LYST, SENP6, ATP5PD, MBNL1, BLOC1S6, NADK, LSM3, TUBB2A, S100A9, SNAP23, SNCA, PBX3, MYO1F, TMED4, HLA-DRB1, PIP4K2A, OPA1, RPL36, DYNLT1, MRPL55, RPS9, GSTP1, RPL23, CD53, KLF6, ACAP1, SP110, S100A11, CSTA, SRRM1, SRP9, CEP162, YWHAZ, PDE5A, TRIM13, FGR, SLC11A1, BANF1, CA2, RPL14, TUBA1A, H2AC6, PLAAT1, TREML1, TSPAN13, UBE2L6, VAMP7, LEPROT, FCER1G, FKBP1A, PRKAR1A, COMMD9, SUMO3, HMGB1, RPS11, VCAN, RPS27, MEF2C, RPS23, EIF3G, C1orf162, CHD9, LTF, GSTM3, CXCL8, RPL15, PSMB10, RABGAP1L, MYLK, TKT, SEPTIN2, RHOG, ASAH1, COX7A2, SEC61G, PTPRC, CSF3R, RPL41, DAD1, HERPUD1, ELOB, QPCT, TMEM70, RPL32, MMD, MYL6, RPLP2, GBP5, CFL1, COX7C, IGSF6, RPL28, RPL39, NMI, C1D, BAZ2A, RNF168, SEPTIN7, NDUFAF3, ANXA3, SH2D1A, RIT1, IVNS1ABP, UNK, RPL30, PTPN12, COX6C, RPL21, ROMO1, TCEAL9, AZIN1, RAB31, ZSWIM7, RPL35A, FCN1, SERPINA1, UBA52, NDUFA1, SH3BGRL, CYBA, RPL34, DOCK8, IRF1, TSPO, ATP5F1E, CLIC4, RNF11, LSM1, TPM1, BAZ2B, GNAS, ATP5MJ, SUB1, CTSS, IDS, SNRPG, ITGB2, KIAA1586, C6orf62, ADAM9, CMPK1, KGD4, F13A1, S100A8, LY6E, RPS21, GPBP1L1, NACA, NDUFB1, RPS12, DENND5A, SAT1, TLR5, POMP, RPL37, ID2, PRRC2C, RPL13, RPS29, RPS27A, LST1, ARHGAP18, RGS2, SERF2, FANCA, CDKN1A, CREB1, PBXIP1, MTMR2, JAML, NBDY, TRAPPC1, DNAJC13, RPL22, COPS6, CD74, BECN1, CD4, SLC40A1, PAIP2, TSHZ2, WARS1, RPL36AL, SEC61B, ELOVL1, RPA1, GABARAPL2, S100A6, SMIM30, SKAP2, MOB1B, PTP4A2, RAP1GDS1, DNAJA1, SLIRP, SON, HSD17B3, GMFG, LSP1, MNDA, RPS15, RPS7, SKP1, FBXO7, PTPN6, RPS19, RPL38, JAM3, CPVL, RPS25, COX5B, GNG11, GET1, GIMAP4, TXN2, IPO11, CLU, SMAP2, NFKBIA, CAVIN2, ARHGAP9, NDUFA3, ARLN, TIMP1, FTL, CASP1, FAM177A1, LDHA, SERINC3, ANKDD1B, SEM1, FCGRT, NAP1L1, LGALS1
Column: mmc5.xlsx-Table_S4-Unnamed_3
Caption: ANOVA testing for differences (as implemented in the R-package edgeR), yielding classifier-specific gene lists (**Table S4**)  Table S4. SVM Classifier-Specific Gene Lists, Related to Figure 1

Genes (343): CD4, CFL1, TUBA1A, SSH2, LY96, RPL24, BLOC1S6, CLEC12A, GSTM3, LSP1, S100A9, NFKBIA, CFAP161, CMTM6, CLU, ARHGAP9, TCEAL9, RPL37, TYROBP, LY6E, LTBP1, CST7, LDHA, RESF1, SNRPG, ARL6IP5, TPM1, RAP1GDS1, MFSD1, MYL6, LSM3, TFPI, COX5B, COMMD7, ANKDD1B, TMED4, RPS7, SKAP2, RPL41, GUCY1A1, QPCT, PTPRC, FTL, RAB6A, DNAJC13, MEPCE, YWHAZ, SCLT1, RPL22, NAMPT, TMEM106C, ENKUR, IDS, POC1B, PGRMC1, S100A12, MBNL3, KLF6, JAM3, RPS25, H3-3A, SP110, VCAN, TREML1, S100A11, NDUFB2, FUNDC2, TXN2, BAZ2A, TLR5, RPL23, NDUFA1, ACAP1, CTSS, TKT, SSR4, MRPL55, SRRM1, TSHZ2, CD74, UBA52, COX6C, ELOVL7, AZIN1, SNAP23, CCL5, SLC11A1, TXNIP, RPS13, PKM, FBXO7, HSD17B3, NDUFAF3, SLC40A1, RPL23A, SERPINA1, UNK, NACA, SH2D1A, PTPRA, ZNF438, ALOX5AP, VMP1, PRRC2C, FCGRT, TSPO, GIMAP4, RPLP2, MBNL1, EIF3G, RIT1, PTPN6, DAD1, RPS29, GSTP1, FKBP1A, SH3BGRL, RPL28, BECN1, MMD, OST4, RHOA, GADD45A, RPL21, MOB1A, F13A1, RNF11, SEC61B, PLAAT1, GTF2H5, ATP5F1E, RABGAP1L, ADAM9, HERPUD1, LAMTOR4, CREB1, OAZ1, TIMP1, IVNS1ABP, LYZ, ANXA3, UBB, NDUFB1, ICAM3, HMGB1, PILRA, SNRPD2, PLBD1, ALDOA, CSTA, RAB31, FANCA, RPL13, ITGB1, SMAP2, MTPN, MTMR2, NDUFS7, SERF2, VIM, LMLN, RPS18, DNAJA1, RPS21, CD84, PDE5A, RPS19, SAT1, TPP1, SUMO3, RPL35, RPL31, RPL30, CA2, RPL27A, TRAM1, DOCK8, ATOX1, CASP1, CAVIN2, MFF, PAIP2, UBL5, NAP1L1, RPS28, PRKAR1A, ID2, FYB1, S100A8, RILPL1, TMEM70, RPS14, SERINC3, SNCA, NDUFA3, CEP162, UBE2L6, GNG11, RPS9, MS4A6A, SELL, H2AC6, LST1, PSMB10, SLIRP, RPL14, WARS1, GMFG, RPL36AL, LY86, RPS27, ELOVL1, RNF168, VAMP7, RPL15, ITGB2, NPTN, RPL32, HLA-DRB1, GET1, LILRB2, RPS23, MRPL13, RPL29, LYST, DAPP1, NADK, ATP5MC2, GP9, RPS15, PSME2, H2BC12, FCER1G, CYBA, KIAA1586, SMIM30, MNDA, LTF, CPVL, GLIPR1, FAM177A1, GPBP1L1, PBX3, IGSF6, LGALS1, SKP1, CMPK1, COMMD9, GNAS, RPS27A, EAPP, ATP5ME, COMT, ELOB, C1orf162, TRAPPC1, KGD4, SEC61G, MOB1B, TPM3, TRIM13, PTPN12, HSPB1, RPL35A, COX7C, C1D, ARHGAP18, GRAP2, RPL36, BANF1, CLIC4, BARD1, TUFM, DYNLT1, GRB14, AIF1, PBXIP1, TMSB10, COPS6, COX7A2, ZSWIM7, RPL37A, DENND5A, RPL18, CALM3, RGS2, SRP9, C6orf62, RPA1, CXCL8, MEF2C, IFI27L2, THBS1, SUB1, SH3BGRL2, CHD9, RPL39, S100A4, CSF3R, FCN1, CNN2, RPL38, SON, FGR, LSM1, MYO1F, NMI, POMP, TUBB2A, MYLK, PRSS50, OPA1, ASAH1, ARLN, S100A6, YWHAE, ATP5PD, BAZ2B, SPARC, GLIPR2, HNRNPDL, RPS24, ROMO1, ELOC, TSPAN13, GBP5, SPX, JAML, RHOG, CD53, SENP6, RPL34, PTP4A2, PIP4K2A, IRF1, CDKN1A, RPS11, COX7B, ATP5MJ, LEPROT, GABARAPL2, IPO11, RPS12
Column: mmc5.xlsx-Table_S4-Unnamed_4
Caption: ANOVA testing for differences (as implemented in the R-package edgeR), yielding classifier-specific gene lists (**Table S4**)  Table S4. SVM Classifier-Specific Gene Lists, Related to Figure 1

Genes (994): TRAT1, TCIRG1, CLIC4, SEPTIN2, SH3BGRL3, PDLIM1, TCERG1, NRDC, ARHGDIB, B2M, SQSTM1, RPL22, UBE2J1, JAM3, RPL18, SERPINB6, RPL9, VEPH1, RPS15, YWHAZ, NDUFAF3, PPM1A, SLC6A6, EIF3K, GP6, LSMEM1, GATA1, RTF1, CCNL1, ZNF438, IL10RA, HLA-DRB1, MDM4, RANBP2, ACTR10, OSBP2, RPLP2, RABAC1, CFL1, PRKAR1B, FNBP4, ELK3, NAPA, TOMM20, TIMP1, RPL32, AP1B1, UBE2C, NCKIPSD, LEPR, CYBA, LST1, DUSP1, SCOC, HLA-DRA, AKIRIN2, MAP2, AKIP1, UBA7, CDKN1A, RPL23A, HK1, PPP1R18, MAN2A2, SERPINI1, PPA1, ANKRD11, ACP1, ARID4A, TCTA, CDK5RAP3, ATP6V0D1, S100A10, HNRNPDL, SKAP1, TXK, LRBA, EFHC2, ATP5MC2, SH3GLB1, RPL8, CAPN2, BBLN, PGD, RPL14, MITF, RPL23, RBL2, ANK1, GUCY1A1, TBC1D15, ANXA3, MMP1, WASF1, KLRD1, SUMO3, NT5C3A, FTH1, SRPRA, PPP1R10, ATP2B1, MICU1, HIPK1, NACA, LCK, RNF24, SYNE1, CFLAR, ARPC1B, CEP350, GNAQ, UBE3B, PRP4K, NIPBL, SRGN, SIPA1, STIM1, TPM4, CUX1, RPL13, KLF6, GFI1B, WDR26, CLIC1, CD84, AP1S2, FLII, HSD17B12, RTN2, PLEKHB2, RPL35, NME4, ARHGAP18, NRBP1, SLC50A1, S100A8, CAP1, EIF5B, WIPI1, DBNL, RAB6B, RIT1, CENPC, DNAJB6, RHOA, MOB2, THBS1, PTPN12, H3-3A, HSP90B1, ZDHHC4, PRPF3, UQCRB, MSN, SFPQ, RPL11, CORO1C, ATRX, ABTB1, TNFSF13B, RPS28, ARHGEF1, GDE1, CD63, VAMP7, SEPTIN11, RAB10, STARD3NL, TTN, MFAP3L, ARID4B, NPTN, C6orf62, RBM6, ZNF778, ST6GAL1, FAU, HNRNPA3, TKFC, H2AC6, PARP8, YWHAE, PAIP2, MIA3, RPS18, IVNS1ABP, SRRM1, L3MBTL1, NPM1, MOB1A, CERS2, FUS, PPBP, C12orf75, CST7, PRKACB, CHD8, RUFY1, PEAR1, CD48, SMS, PKIG, PSTPIP1, RPS27, PIBF1, EEF1A1, ATP2C1, RPS23, COMMD7, TSC22D3, ATP6V1B2, TMEM258, EEF1B2, XK, KMT2A, RAB31, RACK1, CD82, CDKL1, RPS5, PRKD2, TMBIM6, LUC7L3, LYPLA1, PRDX5, HIGD1A, F2R, SSR2, CYTH1, CD2, GRAP2, PARK7, PRKAR1A, CALCOCO1, TANGO2, TTC7B, TTC3, TRPM7, NUDT21, CCDC186, CD99, TPT1, MCM6, ATP6V1F, CHD1, H2BC12, SLC11A1, CD3D, RPL21, OGT, MKNK1, TNFSF4, EHD3, HLA-DMB, ENTPD5, VPS13C, GP9, ATP5F1E, RHOG, RPL5, ARGLU1, SKP1, CRYM, RPL28, FCER1G, METTL22, VDAC3, CSF3R, ABLIM3, CLEC2D, GTF2A2, CETN2, EEA1, RPL3, RNF6, AIG1, TPP1, CPED1, SMAD2, LIPA, ATR, LUC7L, BRWD1, LSM1, STON2, ADI1, NDUFS4, ATP6V1G1, RRAS, COMT, SNCA, UIMC1, ITFG1, NUCB1, MPL, MAPRE2, NPEPPS, YBX3, GCC2, MEA1, CHD1L, LRP10, N4BP2L1, BECN1, RPL37, RGS18, RPL27A, ASH1L, CAPN1, GFM1, R3HDM4, TXNL1, YTHDC1, RPS4X, EGFL7, TSPAN9, NKG7, SH3BGRL2, RASA3, NDUFA5, CLU, COPA, PLXDC2, WDR70, GNB5, TSPAN2, NDUFA6, DSTN, SRSF7, POMP, CAMTA1, VPS39, TAGAP, VIM, CAV2, TTLL7, RPS9, GLA, MAPRE1, ANKRD36B, S100A6, SIRT2, COXFA4, ATM, COX6B1, TBXAS1, SKAP2, RNPC3, TMA7B, LEPROT, ATP6V0E1, TUBB6, TENT5C, ATP5MJ, ORAI2, HLA-DMA, BIRC3, ALDOA, ATP6V1A, SLC2A3, PYGL, PCSK6, TGFB1I1, RAB11A, H2BC4, ANKDD1B, ANKRD17, GPR137, ADIPOR1, RPS11, HCFC1R1, RPL31, NAMPT, IFI16, ARPC2, NDUFB4, KIAA1586, ENO1, SPDYC, FUNDC2, SLC38A1, H2BC11, HPS1, CHD6, NAP1L1, UBE2L6, RPS14, CENPT, ITSN2, UBE3A, KIFAP3, RPS29, EIF1B, NOP53, TRIM13, TMEM140, LY6G6F, SH3BGRL, MTURN, BTAF1, NPL, MOB1B, HLA-E, GPBP1L1, CREG1, ATF4, NBDY, CMPK1, STOM, IFI27, CD151, TEX9, NLRP1, RPS19, UFD1, MTFR1L, ACTN1, OXNAD1, DAZAP2, PTGS1, VDAC2, MFNG, MORF4L1, NDUFA3, AP2M1, GNAS, ILF3, UBAP1, RAB5B, RPL38, RPS7, CDK5RAP2, NFE2, GP1BA, BBOF1, GAB1, STRAP, MYH9, JMJD1C, TMEM40, SRSF5, CD36, PFDN5, TRIM58, POLR2E, RSRP1, SLA2, TRAF3IP3, ZYX, PLA2G12A, RPL30, HSP90AB1, WARS1, RNMT, TMEM219, RPL37A, DMTN, FCGR2A, PRUNE1, F13A1, PNISR, ASB8, USP39, HPSE, TUBA1B, ITGA4, MCUB, TBCA, FLNA, NPC2, UBE2D3, GMPR, CAPZA2, TPCN1, RHEB, ACOT7, YWHAQ, ABCC4, CEP44, STX7, MADD, ETFA, EGF, FBL, TALDO1, RPS24, ITGA2B, PTPRC, GNG5, DHX36, BRK1, SORL1, CAPZB, DOK2, C1orf198, DNAJC15, GOLGA4, STAB1, SRRM2, NELL2, EIF4G3, HINT1, CALU, CLEC1B, BIN2, ANXA7, S100A12, PYHIN1, NCOR1, ZAP70, MPC2, DAPP1, HTATIP2, AP2B1, ECE1, EIF5, REXO2, PRTFDC1, LGALS3BP, ANKRD36, TMBIM1, TPR, PSAP, ARL15, LGALS12, HVCN1, HMGB1, HSD17B3, POLR2G, UBC, AKAP13, CD79B, WBP2, ANO6, AP2S1, ADD3, PYGB, ATP6V1E1, RPS21, ATG16L2, PTP4A2, EIF2AK1, GPSM3, CRYL1, RPL18A, KDM5A, MYL12B, UQCRH, ATP5PF, APBB1IP, FKBP1A, APP, RPS6, RHOC, CYB5R3, NFKBIA, UTRN, MCEMP1, RPS12, CTNNA1, CD163, SVIP, PTPA, AP3D1, PRKDC, MKRN1, ITM2A, RPS2, CELF2, STAT3, BIN1, RPL13A, SPINT2, PKHD1L1, HYAL3, ATOX1, MICAL1, VIL1, OTUD5, KCNMB1, GSN, MEIS1, TLN1, PCMT1, GAPDH, MIF4GD, MYL12A, SON, CLK1, CEP85L, CCNG1, CWF19L2, RPL12, UBAC2, RPS3, GLUL, ARF4, ZRSR2, DNAJC10, VPS8, STAU2, TUBB, SEPTIN7, TMEM167A, ALK, ACTB, BAZ2B, PFN1, RPL41, PDCD10, HNRNPA1, P2RX1, EIF1, RTN3, ISCA1, MPIG6B, CCNDBP1, MYL9, PGRMC1, RPL7A, PLAAT1, FBXW5, GZMB, ANKRD36C, PHC3, LOXL3, CETP, RHAG, MTMR2, GPI, DYNLL1, ICAM2, MAPK1IP1L, GADD45A, PHF3, SSR4, FERMT3, TMSB10, RPS27A, RBM25, SERF2, GDI1, EIF3F, TUBB1, TSPYL2, TXNL4B, SYNCRIP, BCL2L1, ARPC5, NOSIP, PKM, S100A4, HACD4, CMC2, MBNL1, PRMT2, PPIA, RDH11, ZNF185, FHL2, FXYD5, SP140L, RAB8A, SWI5, RASA2, FAM32A, BBX, RAB37, MFN2, CTSA, CRBN, SCAPER, PLIN3, TUBB4B, FMNL1, TBCB, PBXIP1, PFKM, CALM3, DYNLRB1, ACTG1, IFRD1, LGALSL, WDR44, CARD16, ZRANB2, NID1, MAGED2, KCTD20, NOL8, TUBA4A, TPM1, BEND2, BNIP3L, RPS8, BSDC1, RPLP1, WIPF1, G3BP2, MARCHF2, RPL19, ARPC3, MTRF1L, TBPL1, TSHZ2, DYNC1H1, RPS15A, HDGF, HIPK2, TMCO1, UXS1, RPS16, MEPCE, EEF1D, LYZ, TMEM50A, LAPTM4B, ARF1, NDRG3, MS4A1, NDUFS5, XPNPEP1, BEX3, BCAP31, ZFAND5, FHL1, TPM3, ARHGAP26, SFXN3, PPP4R3A, LEPROTL1, FKBP5, CASP4, MINDY1, BDP1, RPL29, SZRD1, CCNL2, CFAP161, SELP, DPYD, ABHD4, VPS26C, TSPAN13, SPARC, BLOC1S6, IL2RG, MRPL37, ARHGAP9, SYNE2, ANKRD28, DEFA3, MPP1, ARB2A, TIA1, CMIP, PNN, OAZ1, CTTN, AGPAT1, GPX4, EIF4G2, STMP1, NQO2, UNC45A, TRAK2, MACF1, RPS25, SRSF2, CNTRL, STXBP2, FBXO7, RPL10, MFSD1, UBE2L3, RIOK3, SLC35D2, WDR1, ASAH1, MPHOSPH8, FAXDC2, ZNF367, TFPI, CD3E, GSTO1, IFI27L2, N4BP2L2, IL7R, RNF11, RPS13, CSDE1, PIK3CG, PHKB, TNRC6B, CGRRF1, TPST2, ACIN1, VCL, ZFAND6, RPL27, RNF213, GNLY, FABP4, LTBP1, BSG, ABCC3, HIBCH, SERINC3, PNKD, TCEAL9, RPSA, TAX1BP1, ARLN, SOAT1, RPL36, U2SURP, TGOLN2, TMEM230, CD53, DAP, RPS26, LUC7L2, CDC42SE2, SCP2, PDLIM5, YIF1B, LDLRAP1, DYNLT3, DDX17, LAMTOR1, ACRBP, BOD1L1, UBL4A, SRP14, SH3TC2, GTF3C6, RPS20, GNG11, CTSW, C11orf58, SNRPD2, CPQ, SIAE, RPL34, NUTF2, SERPINB1, ATP5MK, HNRNPM, ARG2, SEC14L1, GABARAPL2, TAGLN2, GMFG, ATP6AP1, NDUFAB1, CGGBP1, ARAP2, VPS13B, DDX46, CASP8AP2, IFITM2, SDCBP, ARL2, YWHAH, CREBBP, ADAM9, CAVIN2, SELENOT, KANSL3, GSTM3, HBD, RPL10A, ANKRD44, FYB1, TPI1, KLHDC8B, CD74, LXN, CORO1A, CARD19, HSPB1, TXN, NDUFA1, PSTPIP2, SPOCD1, SNX3, CDC37, SSB, ANXA11, DCTN2, EIF3G, SMOX, HBQ1, RPL24, OSTF1, LEF1, ZNF346, ITGB1, COMMD6, CYB5R1, RPL7, LIMS1, GRB14, CD79A, RGS10, FSTL1, SPX, SNAP23, RNH1, AGGF1, UBB, GNG8, CALM2, PLCB2, NINJ1, UGP2, VAPA, SRSF11, RAB32, ATP6AP2, FRMD3, GZMA, NNT, TOMM7, CMTM5, TRAPPC1, MYLK, UBE2B, HBE1, FTL, PARVB, TREML1, SLC44A2, RPS3A, CD59, SHOC2, EPS15L1, IL1R2, CALM1, MYL6, CEP20, DERA, KLRB1, C12orf76, NAPG, ELOB, UBL5, ABHD5, PREX1, GIMAP7, RFC1, OST4, CYB5D2, LAPTM5, PTPRA, IFITM3, CCDC12, TOLLIP, PCNP, ACAP1, KLRF1, RPL39, RAB4A, COX7C, RAP1B, CTNS, CD3G, ELOVL7, GPX1, CEP290, FAH, ANO2, PROS1, ESAM, MAP1A, PCYT1B, RPL6, DNAJC13, RPL36AL, IPO11, ISCU, RPLP0, RBPMS2, CPNE5, G6PD, GSTM4, NOP58, TLR5, MMRN1, TSC22D1, SLC40A1, VAMP8, DAB2, LCN2
Column: mmc5.xlsx-Table_S4-Unnamed_5
Caption: ANOVA testing for differences (as implemented in the R-package edgeR), yielding classifier-specific gene lists (**Table S4**)  Table S4. SVM Classifier-Specific Gene Lists, Related to Figure 1

Paper: PMC4644263 (part 7 of 12)
